Paper: PMC12583596
Gene lists read by software from the paper's tables and supplementary files (Rummagene). Names were converted to human gene symbols, whatever the organism studied; row order is not kept.

Column: 41467_2025_64722_MOESM4_ESM.xlsx-Sheet1-Unnamed_11
Genes (98): PTCHD1 STAG2 AHDC1 PAX6 KMT2B TANGO2 TRIP12 SLC1A2 PKD1 ARID1B PTCH1 CHD7 EFTUD2 CNKSR2 CUL4B CASK BICRA TNRC6B NFIX PSMD12 NPHP1 SATB2 HNRNPU PHEX KDM6A GATAD2B SOX5 COL5A2 SCN2A AMER1 SLC6A8 PRKD1 ANKRD11 FOXP1 SMARCA4 SETD1A ATP6V0C AUTS2 MYT1L RPL5 STAG1 HOXD13 CUX1 PAFAH1B1 OTX2 MECP2 NUS1 SRRM2 CNOT2 TGIF1 JARID2 PHF6 GRIN2B ZC4H2 ASH1L FBN1 CTNNB1 DMD SPTBN1 COL2A1 SLC16A2 KLF7 WDR26 CDKL5 EDAR ADNP DYRK1A FN1 FOXP2 CAMTA1 SLC35A2 DYNC1H1 RP2 NR2F1 NBEA EDA TCF4 BPTF POU3F3 KMT2A ANKRD17 KDM2B FBXO11 ZNF462 TBL1XR1 UBTF SHANK3 CREBBP ARPC4 KMT2E MBD5 EP300 BCL11A NF1 KANSL1 ZFHX4 FMR1 ARID2

Column: 41467_2025_64722_MOESM6_ESM.xlsx-Sheet1-Unnamed_5
Genes (12): SHANK3 CSNK2B RPL11 MED13L MED13 GNB1 SOX5 TUBB2A NUS1 SCN1A CTNND1 KCNN2
